Paper: PMC4409305
Source: Rummagene, which extracts columns of genes from supplementary tables. Genes are given as human symbols even where the study used another organism, and not in the table's order.

Column: pone.0124936.s006.xlsx-S5_Table-Unnamed_3
Caption: from the 16 patients, identified 12 mature miRNAs up-regulated by cell culture in CLL (**S5 Table**)  MiRNA changes induced by cell culture not counteracted by IL-4 in CLL.(XLSX)  Click here for additional data file
Genes (10): ALDH4A1, ATG4D, CLCN5, CPSF1, DALRD3, EP300, FAM114A1, LRP1, NDE1, PKD1

Column: pone.0124936.s004.xlsx-S3_Table-Unnamed_3
Caption: defined 129 and 149 miRNAs as significantly expressed in CLL (S2 Table) and NBC (**S3 Table**)  MiRNAs expressed in NBC.(XLSX)  Click here for additional data file
Genes (49): ALDH4A1, AOPEP, ATG4D, CHM, CLCN5, CPSF1, CTDSP2, CTDSPL, DALRD3, DNM2, EGFL7, EIF4H, EVL, FAM114A1, FUT8, HNRNPK, HUWE1, IGF2, KLHL3, LMTK1, LPP, LRP1, MCM7, NDE1, NFYC, NSRP1, PANK1, PANK3, PDE2A, PDE4D, PIGL, PKD1, PTK2, R3HDM1, RAB3GAP2, SCD5, SEPTIN6, SKA2, SMC4, SREBF2, TANGO2, TENM3, TMEM245, UBAC2, UCKL1, VMP1, WDR82, WWP2, ZRANB2

Column: pone.0124936.s003.xlsx-S2_Table-Unnamed_3
Caption: a positivity cut-off, which defined 129 and 149 miRNAs as significantly expressed in CLL (**S2 Table**)  MiRNAs expressed in CLL patients.(XLSX)  Click here for additional data file
Genes (44): ALDH4A1, ANK1, AOPEP, CHM, CLCN5, CPSF1, CTDSP2, CTDSPL, DALRD3, DNM2, EIF4H, EVL, FAM114A1, FUT8, HNRNPK, HUWE1, KLHL3, LPP, LRP1, MCM7, NDE1, NFYC, NSRP1, PANK1, PANK3, PDE2A, PIGL, PKD1, PTK2, R3HDM1, RAB3GAP2, SCD5, SEPTIN6, SKA2, SMC4, SREBF2, TANGO2, TENM3, TMEM245, UCKL1, VMP1, WDR82, WWP2, ZRANB2
